Paper: PMC3378600
Source: Rummagene, which extracts columns of genes from supplementary tables. Genes are given as human symbols even where the study used another organism, and not in the table's order.

Column: pone.0039014.s009.xls-T21Loci-peripheral_blood-Unnamed_1
Caption: values of the respective loci in normal peripheral blood is available from the supplement (**Table S4**)  DNA methylation values (avg.beta and normalized data) of loci differentially aberrantly methylated in trisomy 21 (sheet 1) and trisomy 18 (sheet 2). Data from CVS (trisomy and CVS) as well as from peripheral blood samples from normal female and male donors are included.(XLS)  Click here for additional data file
Genes (382): CCK TNFRSF1B NPB COL6A2 SOX12 ZIC1 KCNS1 MMP2 ADAMTSL2 NEUROD4 SIGMAR1 MGMT CBFA2T3 ZNF333 KCNQ5 BDKRB2 ADCY1 RAB4A PDK4 RSPO3 PAX8 FANCA TF KRT83 CYGB GATA4 KCNA3 NPAS4 PIAS1 OR10H1 ARL10 ZNF572 CREBBP NOL3 FMNL1 ZNF471 TCIRG1 FAM111B SYNDIG1 ARHGAP4 PRLH NEFL TTC22 BNIP3 VN1R2 SLC35G2 GPX7 SLC5A1 ADAMTS18 GBP5 HOXC12 SLC67A1 CDH7 MTNR1A ZNF624 POMC ABCG5 USP2 EN2 UQCRFS1 CDKN2A RFTN1 NAGPA CDX2 KIAA0040 ZNF541 UTF1 BCL2 AJAP1 PPP1R36 NRG1 PILRA OTOP1 NELL1 CA4 SYK SLC7A1 KRT72 B4GALNT2 GNAO1 TSC22D1 IGSF21 GAS2L2 CPT1A KLHL40 ATP8A2 PHLDA2 FAM163A LBX1 INPP1 PTGER2 NCF1 CACNA2D1 KDM4A ARX CPLX2 ZNF454 DCC ALX4 CASP2 KRT74 MT1H SOX11 FOXF2 KCNC4 TMC8 NGB TCEA2 ACTL6B SLC6A2 ELAPOR1 APOB PARD6A CHRNA3 NPTX2 TOX2 MN1 CXCL5 CST6 DGKE PCDH8 MLX OTX2 NEGR1 EPHA7 CRABP1 GABRA2 TCERG1L CCND2 TOP1 IGF2 PTPN5 B3GAT1 TRPC4 SAXO1 TNFRSF10B KLK13 MSX1 EML3 GALNT7 TTLL4 TMEM258 MSC PRDM14 KCNF1 PLK4 MICB PAH SEMA3B KIF1A IFFO1 PREX2 EMILIN3 ELAVL3 TTC9C CDKN1C KDM1A GSX1 CACNG6 MPIG6B FRZB FGF10 POU3F3 LAMA2 URI1 SOX14 MCM3AP CXCL12 CALY SALL3 DLK2 IPO4 PIWIL2 SOX8 SYNM SLC5A8 FOXF1 RXFP3 NPY5R NEURL1 GAD1 ARL6IP6 HTRA1 DHH ATOH1 ADAM33 TSPAN32 THEM6 GALR1 LENEP GMFG TUBB4B CD8B SEMA4D ZNF671 DUSP15 ZIC2 MYH11 SCN4A ZNF667 OSM NALCN TMEM176A ST6GAL2 KLK10 FAM111A CACNA1H ZNF593 HCN4 TCF15 ADAMTS10 STX2 FAM50B LZTFL1 LGI2 DHX33 SCNN1B PTGER3 AKR7L TACR1 GYPC SLC22A16 ZBTB16 MANEAL TENT5B WT1 CYTL1 CHST3 AKR7A3 ZNF264 THAP6 KCND3 GDF11 SOX1 KCNK9 DRD2 UCHL1 VWC2 KRT71 PSTPIP1 COL2A1 TM6SF1 KCNQ3 PTGS2 NUMB ABO PTGIS MLF1 ALKAL1 P2RX3 PRPH KCNK15 CHRM1 KCNQ1 PRLHR ZFP41 SLC6A20 ZFP3 FBXO39 PRX GRM6 TSPAN31 CPXM1 SNN PYY EML1 IRAK3 PKP1 PLAGL1 PODXL2 TSPO HCN1 SPAG5 ELL2 PACSIN1 CBLN4 PCDH20 CNTFR LAMA3 NCS1 GSC NXN P2RX1 RERG SLC18A3 RAMP1 SCPEP1 PITX2 TFR2 MARCKS ORM2 COX10 KCNS2 PRSS21 DGKI PALM CPNE7 ASPHD2 FZD2 FOXJ1 RUNX1 GPR39 GNAS DES NFATC4 NECAB2 CD151 OTOP3 NETO1 SLC27A6 CHRD CHRND FLNC RAB37 LRRC25 SLC30A2 SMPD3 ICA1 TLL1 SH3GL2 NKX2-5 TBXT NFAM1 IHH COL4A3 SEPTIN3 MFNG SFRP1 LYSMD4 DYRK3 LHX9 NKX2-2 FOXL1 MAL ADSS1 CDHR1 KCNN2 CACNA1G CLCN7 TMEM39A ZNF365 UBXN10 FOXE3 TLX2 TH ZNF502 CGAS ABCA3 SIDT1 SLC46A2 SLC32A1 SLC35E4 CD302 TCL1A LGR5 THBS2 CD33 IL17RE SMOC1 DPEP2 SSTR4 FARP1 HOXD11 SLC12A2 ADGRG5 YIPF4 RRAGD DUSP18 UPB1 CORO6 TLX3 NAIF1 SHISA5 SPN APOE GPR25 H2BC12L NHERF2 PRRX1 MEGF10 FOXN4 STXBP2

Column: pone.0039014.s009.xls-T18Loci-peripheral_blood-Unnamed_1
Genes (12): PARD6G IL32 CACNA1H MARCKS HOXA7 MAF CASP2 ZFP28 KNL1 GNAS REEP4 TACC3
